Gene lists read by software from the paper's tables and supplementary files (Rummagene). Names were converted to human gene symbols, whatever the organism studied; row order is not kept.

Genes (14): AURKA, CDKN1B, CDKN2B, CUL3, E2F4, GADD45A, HUS1, KPNA2, MRE11, RAD1, RAD17, SERTAD1, STMN1, WEE1
Column: cddis2017517a.nxml--Genes
Caption: associated with Zika virus-mediated neuropathogenesis. We observed upregulation of several genes upon viral infection (**Table 1**)  Gene upregulation in Zika virus-infected hNSCs as compared with mock-infected control cells by cell cycle arrayHUS1MRE11ARAD1RAD17KPNA2CDKN1BCDKN2BGADD45AAURKAE2F4WEE1SERTAD1STMN1CUL3

Paper: PMC5682681
